Source: Rummagene, which extracts columns of genes from supplementary tables. Genes are given as human symbols even where the study used another organism, and not in the table's order.

Genes (21): TRAF6, TNFAIP3, RASA3, PTPN22, INPP5D, PTPN2, LRCH1, RNF41, PTPN6, GRAP, CYLD, STK17B, TIPE2, MDM2, PTEN, LAT2, DUSP2, CMIP, RNF128, SIT1, RASA2
Column: jitc-2022-005845.nxml--Protein
Caption: validation in preclinical tumor models. The summary of these proteins could be found in **table 1**  Other perspective for clinical application of iICPsA20CMIPCskCYLDDELTEX1DGKDOK familyDRAK2DUSP2Fam49BGAB2/3GRAILGRAPLAX/ALXLRCH1MDM2NEDD4 FamilyNRDP1NTALPAGPeli1PTENPTPN2PTPN22RASA2RASA3SHIP-1SHP-1SITSOCS familyTIPE2TRAF6TULA family

Paper: PMC10231026
